Paper: PMC11985250
Gene lists read by software from the paper's tables and supplementary files (Rummagene). Names were converted to human gene symbols, whatever the organism studied; row order is not kept.

Column: JTERM2025-2184723.nxml-Table_1-Division
Genes (19): GREM1, HTRA1, MMP2, P4HA2, THBS1, MFAP2, THBS2, S100A6, TIMP3, ANXA6, LOXL2, COL5A2, LGALS1, ANXA4, PLOD2, ANXA2, SPARC, MFGE8, P3H1

Column: JTERM2025-2184723.nxml-Table_2-Division
Genes (13): COMP, SPARC, COL5A2, NID2, EDIL3, COL1A2, THBS1, TIMP3, POSTN, COL6A1, MMP2, FMOD, PRELP

Column: 2184723.f7.xlsx-proteins-all-Gene
Genes (711): HSPD1, GPS1, LMNA, GNB4, FAP, NNMT, NARS1, SURF4, AARS1, COL8A1, ESD, PDXK, SEC24D, TMED7-TICAM2, EIF2S1, CFL1, PLIN3, VAMP3, PFN2, SYT1, VARS1, PGM3, PDLIM7, CS, ARF1, COL3A1, LRRC59, MRC2, RPL8, RER1, ARCN1, COTL1, ACADVL, COL4A2, ACTG1, CHAD, EMILIN1, EIF3C, SEC23A, NPM1, RUVBL2, COL14A1, AP2A2, RPL38, EEF1G, S100A4, MYL6, P4HA1, ARPC2, PLEC, RPL18, SYPL1, KRT77, CDC42, COL10A1, SYN1, TRIM25, COL12A1, PSAT1, PSMD2, RELL1, FLG2, RPL17, EIF3M, UPF1, GPX8, CALM2, S100A11, KPRP, RPL13, RPL26, KRT82, ATP1A1, FGG, CLU, TOM1, RPL27, SEPTIN9, RTCB, IDH1, GPC6, NAMPT, RELA, GSTM3, COL5A2, LUM, PSME2, RPS11, CPNE3, PRSS23, EHD3, RPL10, PRDX6, MYL12A, CLIC4, SOD2, EPB41L2, MYLK, RAB14, ADH5, MYH11, CAPNS1, KHDRBS1, EIF3F, LTBP1, CTNNA1, PRMT1, RNPEP, FTL, NAPA, ATIC, FERMT3, ACTR3B, TRA2B, TMED2, YBX1, GFPT1, SLC1A5, FLNA, PARVA, STX1B, FBLN2, SCRN1, CNDP2, MAP2K1, RPS19, CILP, RNH1, DSC1, CKM, RPS26, SLC12A4, ACTN1, SERPINF1, HNRNPA1, CD81, TPT1, FN1, RRBP1, RAB1B, RPS25, KPNB1, RPS16, SEC31A, HEXA, COPB1, ARHGDIA, TARS1, PGLS, PFKL, COL6A1, HSPB1, RAB5C, ATP2B1, EPB41L3, RAB11A, PKM, PURA, UBE2L3, ERO1A, TNS1, EPHX1, DZIP1L, RPL12, EIF4G1, HNRNPK, KRT13, FASN, ARPC3, PSMA6, SBDS, GNAI3, SBSN, MVP, LEMD2, HBB, PDCD6IP, P3H1, YWHAZ, PSMB5, ATL3, ERP44, TNPO1, TUBB, RPS18, DAD1, SPARC, LDHA, TPM2, SV2A, ATP5F1B, MXRA5, PSMD8, PARK7, COL5A1, PDIA6, PDHA1, RUVBL1, MDH1, PSMA3, COL4A3, CNN3, RAB10, GAPDH, U2AF1L4, APMAP, PPP2R1A, PPP3R1, CAD, TRAM1, SRPX, DCN, MYO1C, EIF4A1, GSTP1, PDIA4, P4HB, SAR1A, H1-5, HTRA1, PRKAR1A, RPL4, MFGE8, TF, MACROH2A1, RPS2, IGFBP3, MAPK3, RPS5, NME2, MAT2A, ACTR3, FTH1, SRGAP3, AGL, TPI1, CYB5R3, VDAC1, DCTN1, SNX9, STAT1, TUBB4B, CRYAB, CCT2, RPL22, PRKACA, RPL9, DYNLL1, EIF3A, AP2S1, OLFML3, PFN1, COL1A2, GALK1, PHGDH, SRP72, MYH9, ARG1, EIF5, GLS, PLP1, GNAI2, ITGB1, ALMS1, MMP14, NIBAN2, OXSR1, CEMIP, CD44, COL4A1, H4C8, AHNAK, RPL15, AK1, COL6A2, PSMD14, DHX9, PDLIM5, EIF3I, EIF5A, KRT9, THBS4, HSP90AB1, TUBB8, PCBP2, KIAA1671, RPL7, AEBP1, RPS4X, PRDX1, PRELP, GLUL, G6PD, CBR1, HNRNPA2B1, PSMC4, COMP, ATP2A2, CAV1, S100A8, GPC4, MTHFD1, COL15A1, LPP, MME, MBP, PA2G4, POSTN, ATP6V1A, ANXA4, SPTBN1, PFKP, SCARB2, CSRP2, ABI3BP, COL6A3, GNG12, RPS15A, TAGLN, PSMC3, PTK7, HSPA8, KRT16, TUBA4A, COPS4, CLTC, ARPC1A, DDX39B, HNRNPD, PGM1, VPS26A, COL7A1, OTUB1, S100A6, PGD, CAPN1, PSMD11, ADH1A, PSMC6, ANXA2, PTTG1IP, PALLD, H3-3B, PSMC2, DPT, DDOST, AP3D1, PABPC1, PAICS, TUFM, NAGK, MYO1D, MSN, ST13, CD59, MYL9, GNB2, NOP56, CORO1B, EIF4A2, C1QTNF5, RPS8, P3H3, ARPC4, RPL24, CTNNB1, DARS1, MTDH, BGN, RTRAF, CNN2, USO1, SEPTIN7, HSP90AA1, MDH2, KRT33A, RPS14, LMCD1, CTSD, LRP1, GCN1, RAB2A, RARS1, ATP1A3, HDLBP, WDR1, ARF6, KRT85, CCT6A, MYOF, ASPN, IMPDH2, RPL7A, ALDOA, TCP1, RPS10-NUDT3, GSTO1, PLP2, IPO9, ANPEP, CMPK1, COL16A1, THBS1, HEXB, ZYX, PSMD6, PRKRA, STIP1, SNAP25, MYOC, TGFB1I1, ADAMTSL1, TUBB2B, NPEPPS, RRAS, DPYSL3, SLC16A3, CAMK2A, MYH10, NID2, TNC, LIMA1, THBS2, LGALS1, TSN, TUBB6, RTN4, PLOD1, SRSF3, PSMD12, ILF2, ARHGAP1, PML, SRM, FLNB, YWHAQ, RPS6, PLOD2, EIF3L, WARS1, FERMT2, NOP58, PCYOX1, PPA1, DYNC1H1, ILK, MIF, SLC25A6, PAPSS2, MYH14, SEC61A1, EEF2, RPS17, SYNCRIP, GREM1, HNRNPM, TXNDC5, CDC42BPA, ANXA5, CILP2, HNRNPH1, RACK1, PRKAA1, PDLIM4, RPS27L, EIF2S2, DPYSL2, RAB21, NDRG1, SNRPD2, ACLY, APOM, VPS35, SNX2, PSMA7, CCT5, FBN1, KRT7, PGRMC2, PSMB6, CKMT1B, SEC22B, GAA, VDAC2, COL8A2, PSMB2, RARRES2, PPP3CA, RPL18A, ACTN2, FMOD, IPO7, DSP, HNRNPR, MFAP2, RPSA, PRKAG1, NAP1L1, HSPA5, GPC1, PGK1, TWF2, PCBP1, GDI2, KRT78, ESYT1, MAPK1, MMP2, RPS23, XRCC5, PGAM1, YARS1, EEF1D, H1-2, ACTR2, NEK7, COPG1, PSME1, SSR4, MLEC, TSLIG3A, RPL30, LASP1, ASPH, KDELR1, FKBP11, EIF3D, KRT75, ANXA1, OGN, HNRNPA0, PRDX4, COL2A1, PSMC1, SEPTIN11, SLC25A5, ATP5F1A, ACTN4, DNAJB4, RPS7, RAN, RPS3, RPS3A, SFXN3, ITGAV, EPRS1, RPL5, GNB1, IKBIP, TLN1, HM13, PPP1CA, EDIL3, DBN1, RPL11, AP2A1, CNN1, BAX, KRT1, FGA, RAC1, FDPS, RPL28, KRT83, HADHB, IQGAP1, FBL, ENO2, CANX, SUMO2, ACTC1, COL11A2, GPX1, DDX17, GNAS, P4HA2, TALDO1, LDHB, PPP1CB, RPL10A, EIF3B, PTGIS, TTLL12, SRPX2, SLC1A2, FNDC1, MYADM, PTGES3, TUBA1A, PSMD1, DSTN, PRDX5, VAT1, ARPC1B, FSCN1, PSMA1, ENO1, SOD3, CLIC1, TMED10, KRT5, RPL23A, KRTAP2-2, HSPG2, CTSB, PHB1, CAPN2, RAB7A, NT5E, LMNB2, CPNE1, COPE, SNX18, RPL34, COPA, SLC25A11, CCT3, HNRNPC, YWHAB, LOXL2, CDC37, H2AZ2, PLOD3, PSMB3, ENPP1, KRT2, VIM, RPL36, TNXB, PHB2, EEF1A1, SRPRB, USP14, TIMP3, ALB, KRT35, MYO1B, APRT, NANS, TPM1, UGDH, COL5A3, CAV2, JUP, FLG, CTHRC1, PYGL, DOP1B, FBLN5, SCN2A, HACD3, MAP1B, UCHL1, FLNC, COPB2, PTGS1, TGFBI, SERPINH1, PPIB, COMT, TCIRG1, H2BC11, MGST1, RPL32, VCL, FHL2, IPO5, EEF1B2, DPP4, PDIA5, LAMC1, RPS9, ITIH4, UBA6, ARF4, PCOLCE, TAGLN2, RPL6, DCD, RPS13, ETF1, EHD4, ALDH18A1, COL1A1, TPM3, PSMD4, ARPC5, HMGB1, H1-0, ANXA6, F10, ALDH1B1, SLC25A3, PRKDC, DSG1, GLG1, GSN, MAP1A, UBA1, AHCY, CCT7, MMP3, SLC25A4, COL11A1, HRNR, HNRNPA3, NUCLEOLIN, U2AF2, RPS12, ASS1, PTBP1

Column: 2184723.f8.xlsx-Matrisome_Analysis_Proteins-Gene_Symbol
Genes (692): PCBP1, H1-5, USP14, RPL30, PPA1, COPG1, POSTN, RPS25, FBLN5, AP2S1, RPL10, RNPEP, SRP72, COPB1, P4HA2, YWHAB, PSMB5, VDAC1, P4HB, TUBB6, ATP6V1A, EPRS1, TNPO1, HBB, ARPC1A, RPS13, YARS1, NARS1, TCP1, F2, CAV1, THBS2, GPC4, PDLIM7, GPS1, COPB2, TRAM1, ACLY, CCT7, RPS9, PSMD2, TARS1, IPO5, PPIB, ALB, TNN, SLC25A4, PSMD14, SRPX, STAT1, ASS1, H1-0, ATP2A2, IL3, EIF3C, SLC1A2, MAPK3, MME, SRSF3, DPYSL3, GSTO1, LOXL2, GLG1, RPL15, ANPEP, UPF1, HSP90AA1, USO1, GPX8, ESYT1, GREM1, COPA, RPL22, TUBB8, CAPN2, PSMD11, XRCC5, NAGK, MYH9, SLC25A3, TPM3, MYL6, PRDX4, ALDH18A1, RPS3, TUBA1A, RTRAF, S100A4, SNX9, RPL5, FKBP11, EIF3A, ACTR3, FGG, RPL17, GDI2, GSN, ACTC1, DDOST, PDIA5, MLEC, SERPINH1, SEC24D, UGDH, IPO9, ENPP1, COL7A1, ITGAV, TLL1, RAB5C, TPM2, RRAS, EIF5A, PYGL, H4C8, ARPC2, UCHL1, PTGIS, LMCD1, LDHA, SRGAP3, ASPN, S100A6, SLC16A3, RPL7, ADH5, COL6A1, PGD, KRT35, TUBB4B, RAB1B, PSMC3, RPS17, HADHB, KRT85, RPS15A, EPB41L3, AEBP1, PSMA7, H2AZ2, NANS, ARPC1B, CORO1B, IPO7, NNMT, COL14A1, CAV2, YWHAZ, SRPX2, RPL23A, SYPL1, ASPH, PSAT1, PSMA3, CKMT1B, ERP44, COL10A1, FNDC1, RPL27, ATP5F1A, MSN, STIP1, NID2, CAMK2A, AP3D1, APMAP, TLN1, COL8A1, PSMB3, LUM, ARF4, FERMT2, PARVA, AP2A1, SERPINF1, DPT, PGLS, SEC23A, CYB5R3, MYO1D, DSC1, SEPTIN7, PLOD3, HEXA, MAP1A, CNN2, WDR1, CAPN1, PCBP2, HSPA8, CCT5, TCIRG1, GNB2, ENO2, GNAS, RPL7A, MYH11, CDC37, U2AF1L4, COL4A2, RAB2A, GALK1, SEC22B, PRKAR1A, SEC61A1, SCN2A, CALM2, EIF3I, DPYSL2, PRKAA1, HNRNPD, PTBP1, SCARB2, DYNC1H1, CLIC1, PURA, PGM3, AARS1, TRA2B, TRIM25, HACD3, PSME2, PAICS, GPX1, SLC12A4, TNS1, PARK7, PGM1, SNRPD2, MGST1, ANXA5, TSLIG3A, EEF1D, RPSA, CFL1, TUBB2B, RPL28, GSTP1, PFN2, ADAMTSL1, RAC1, ZYX, RPL18, DDX39B, YWHAQ, PHB1, COL11A1, ATP1A3, FLNA, FBL, PSMC1, SEPTIN9, VAMP3, AHCY, EHD3, PPP3CA, RPS5, CILP, ABI3BP, HNRNPA1, PSMD4, ATIC, SURF4, MTHFD1, PABPC1, H1-2, MAPK1, FTH1, CPNE1, NAMPT, EIF3M, TGFBI, EIF3F, TMED7-TICAM2, RTCB, MYADM, MYH14, PDHA1, GAPDH, TUBB, KPNB1, RPL24, COL8A2, ARPC5, COPE, COTL1, TAGLN, GPC6, COMT, PKM, TPI1, SLC25A11, ACTN4, TPM1, RPL26, UBE2L3, DHX9, ALDH1B1, SCRN1, RUVBL1, CLTC, CRYAB, PGAM1, GNAI2, PTK7, EIF3D, HDLBP, SNAP25, ITIH4, HNRNPC, FLNB, CD44, CNN3, PLOD1, EEF1G, AP2A2, ARPC3, SEPTIN11, GLUL, MYOC, GNB1, MDH1, PDIA6, GAA, HNRNPK, PPP1CA, ATP5F1B, KRT33A, ANXA6, CCT2, KIAA1671, ACADVL, UBA1, RNH1, PDCD6IP, CLU, RPS10-NUDT3, HSPA5, PGRMC2, DAD1, RPS8, SRM, EPB41L2, EIF4G1, KRT7, NDRG1, RPL32, RTN4, PTTG1IP, ACTR2, SYNCRIP, MACROH2A1, OTUB1, FBLN2, PTGS1, SLC25A5, LASP1, ANXA1, PSMD1, COL11A2, WARS1, LDHB, ARHGDIA, NME2, AHNAK, PHGDH, HSPB1, DSTN, SOD3, RPS2, MYO1C, AGL, TALDO1, HSP90AB1, MDH2, ARPC4, GNG12, TF, F10, PSMC6, CCT3, EEF1A1, HNRNPM, DCTN1, LRP1, ALMS1, SBDS, LRRC59, FMOD, PDLIM5, GLS, KRT1, COL6A2, EMILIN1, RELA, PRKAG1, ITGB1, TSN, DDX17, LEMD2, IKBIP, MYO1B, PA2G4, ERO1A, KDELR1, RPS7, RPL18A, ATL3, FHL2, DSP, PSMA6, CTHRC1, TMED2, TUFM, RPS4X, ENO1, HNRNPA3, PSMD12, EEF1B2, MMP3, MRC2, PHB2, GNAI3, KPRP, ALDOA, RPS16, RER1, IDH1, ARF6, PRKRA, COL3A1, SV2A, S100A11, MVP, RAB7A, COPS4, EPHX1, PDIA4, PRMT1, CD81, VDAC2, NEK7, LPP, RPL9, CTSD, OGN, MMP2, CSRP2, RPL11, GFPT1, MYOF, LMNB2, PSMD6, COL5A2, MMP14, CDC42, ESD, H2BC11, HM13, LEP, MAP1B, ST13, DZIP1L, HSPD1, ACTN1, RARS1, NUCLEOLIN, ACTN2, TUBA4A, PCOLCE, RPS26, CANX, OLFML3, PRDX6, ACTG1, FLNC, SFXN3, THBS1, TIMP3, NPEPPS, S100A8, CHAD, ANXA2, MYL12A, RAB21, NOP58, MBP, HNRNPR, TAGLN2, MIF, ATP2B1, AK1, KRT13, EIF3L, RPL38, RPL13, PDLIM4, PLP1, VPS35, DCD, SYT1, PSMA1, DPP4, DOP1B, MAP2K1, ARCN1, FN1, LAMC1, YBX1, MAT2A, CILP2, PML, COL4A3, HNRNPA0, RPS27L, PALLD, RELL1, DYNLL1, PRSS2, SNX2, MFGE8, PRDX5, RAN, RPL10A, ACTR3B, PLP2, LTB, SEC31A, MYL9, RPL12, P4HA1, GSTM3, PLOD2, H3-3B, CMPK1, MYLK, PSMB6, DNAJB4, COL1A1, RPS11, PLIN3, TPT1, SLC25A6, CNDP2, SAR1A, SUMO2, RPS6, PGK1, ILK, OXSR1, RPS18, TNF, PFKP, PRELP, CTSB, RPS12, PSME1, CAD, RPS19, FERMT3, KRT9, THBS4, RAB11A, DBN1, PRDX1, VPS26A, DARS1, ADH1A, MTDH, JUP, MFAP2, FTL, VCL, FSCN1, PSMC2, PSMB2, ARHGAP1, VAT1, PLEC, PDXK, PRKDC, SBSN, COL1A2, COL5A1, CPNE3, RRBP1, PAPSS2, BGN, CKM, SOD2, TXNDC5, CBR1, ARF1, RAB10, EIF3B, NAPA, RPS14, EIF4A1, PRKACA, COL16A1, GCN1, PPP1CB, APRT, RPS23, DCN, SYN1, HTRA1, NOP56, GPC1, KRT75, RPL4, EHD4, PFKL, HNRNPH1, PCYOX1, PPP2R1A, SSR4, CD59, ATP1A1, TMED10, CCT6A, LMNA, PSMD8, COL5A3, TOM1, COMP, RACK1, IMPDH2, COL4A1, IGFBP3, UBA6, MYH10, RARRES2, NIBAN2, RPL8, CAPNS1, RPL36, CEMIP, EIF4A2, VARS1, HMGB1, CS, COL6A3, CNN1, SPTBN1, ANXA4, BAX, VIM, COL2A1, LGALS1, NT5E, RAB14, PPP3R1, DSG1, FAP, RPL6, EIF5, G6PD, GNB4, NPM1, SLC1A5, TGFB1, MXRA5, RUVBL2, COL12A1, PTGES3, RPS3A, APOM, PSMC4, FASN, STX1B, FBN1, ETF1, FGA, HSPG2, KHDRBS1, CDC42BPA, CLIC4, SRPRB, IQGAP1, NAP1L1, TNXB, COL15A1, RPL34, SNX18, SPARC, HEXB, LIMA1, TNC, HNRNPA2B1, FDPS, ARG1

Column: 2184723.f9.xlsx-proteins-seeded-intensity-Gene; 2184723.f10.xlsx-Top3_Quantification-_Seeded-Gene
Genes (651): KIAA1671, ALB, MVP, COMT, FSCN1, PSMC4, MTHFD1, SBDS, HSP90AB1, HNRNPA1, MYO1C, PHB2, PCOLCE, PLOD1, PLP2, PDXK, MLEC, NOP56, LMCD1, EHD4, VAT1, ARPC1B, ACTR3B, ACLY, MAPK1, NDRG1, HTRA1, DNAJB4, ARPC4, MSN, RPL6, S100A8, PLEC, CCT7, PGK1, MMP3, HNRNPD, MAT2A, VDAC1, VPS26A, SNRPD2, PTTG1IP, GNG12, PA2G4, UBA1, ASPH, CTNNA1, NID2, CILP, HNRNPA2B1, PGM3, SEC22B, DDX17, PDIA5, PTGES3, VDAC2, EEF2, PCBP1, FMOD, ANXA2, MYOC, MDH1, ATP6V1A, BGN, TNXB, DSC1, IDH1, OGN, TWF2, P3H1, RPL18, ENO2, EIF2S1, EIF3L, EEF1D, PRDX5, RPL7, MAP2K1, PGAM1, TNS1, TMED10, TPT1, DDX39B, RPL22, ATP1A3, CNN1, COPB2, GNB4, RPL28, TAGLN2, SEPTIN9, RAB2A, RAC1, PSMD12, PHGDH, RPL36, ANXA5, S100A11, RPS17, RAB1B, CORO1B, ENPP1, COPE, PSMA1, SLC16A3, PYGL, RPL8, CNN3, PSMC3, AHNAK, AEBP1, PSMD8, PDLIM5, SNX18, ALDOA, RAB5C, THBS1, CMPK1, RAN, FBN1, SPARC, TLN1, NARS1, FBLN2, GSTM3, EIF4A2, COL2A1, CNN2, MACROH2A1, PDLIM4, ADAMTSL1, YWHAB, GSN, ACTN4, ACTR2, ILK, PCYOX1, GAPDH, C1QTNF5, HEXB, FERMT2, MRC2, PSMD14, FN1, HNRNPM, COL6A1, ARF6, GNB2, APMAP, EIF3C, CEMIP, CPNE3, MYH14, NOP58, PPIB, LDHB, SLC25A5, MAP1B, AP2A2, ITGAV, ANXA1, IGFBP3, SUMO2, POSTN, TCIRG1, DDOST, PSMB3, RPS23, GNAS, RPS27L, RPL24, IPO5, CAPN2, RPS19, YBX1, EPB41L3, FAP, MAP1A, PKM, RPL9, TOM1, TIMP3, GPX8, GDI2, TMED7-TICAM2, COPA, PLOD3, PDIA4, H3-3B, TSLIG3A, DOP1B, ACADVL, PGD, SURF4, ARF4, PAPSS2, TSN, CLIC4, ERP44, NANS, RPL38, CD81, PDHA1, ARPC5, EEF1G, CTNNB1, ADH5, RPL7A, TGFB1I1, PTGIS, TMED2, EIF3B, RARRES2, COL14A1, CBR1, EDIL3, RAB7A, RAB11A, HNRNPR, EEF1A1, MTDH, NPM1, NIBAN2, TUBB4B, KPNB1, PABPC1, CS, ERO1A, CAV2, RELL1, IPO9, LMNA, NPEPPS, FKBP11, HSPB1, EPRS1, P3H3, IPO7, PSME1, EIF5, ILF2, PRSS23, SERPINF1, U2AF2, RNPEP, ITGB1, PSME2, RELA, RPL5, ARPC1A, HNRNPH1, ARPC2, RAB21, EMILIN1, MAPK3, AP3D1, TUFM, SERPINH1, PPP2R1A, NAPA, RTN4, RPL10, AHCY, RPL18A, PSMB2, H2AZ2, HNRNPA0, EIF3M, SCRN1, XRCC5, LDHA, FLNB, CNDP2, H1-0, YWHAZ, RPS11, ST13, ASPN, COL4A2, ACTN1, TXNDC5, RPS13, ARPC3, RPS8, MFAP2, RPS15A, RPS3, KDELR1, CCT5, GPC1, TUBB6, SYPL1, COL10A1, CSRP2, MFGE8, P4HA2, WDR1, RACK1, PARVA, APOM, MIF, SEC23A, PSMB5, PARK7, PRDX4, PRKDC, RPS3A, CPNE1, OTUB1, EPB41L2, TRA2B, FLNA, HSPA8, CCT6A, CD59, TUBB8, GPC4, MMP2, CCT2, NME2, ATP2B1, IQGAP1, PHB1, DHX9, RER1, NUCLEOLIN, DCD, PALLD, MYO1B, DYNLL1, RAB14, GCN1, DPP4, COL11A1, ETF1, PTK7, HBB, FNDC1, FBL, CILP2, COPS4, RTRAF, FHL2, DYNC1H1, DSTN, PPP1CB, RARS1, CTSB, CYB5R3, PGM1, ENO1, TUBA4A, PSMD1, SSR4, LRP1, RNH1, NAMPT, UBA6, ESD, PLOD2, TAGLN, EEF1B2, AP2S1, APRT, SEPTIN11, TTLL12, UCHL1, EIF3D, DBN1, SLC25A11, PSMD2, COL6A3, AARS1, PPA1, DCN, COL1A1, MYLK, ATP2A2, RPL10A, TUBB2B, NT5E, RPS2, PSMB6, S100A6, PFN2, RPL26, PAICS, RPS18, HDLBP, PSMC6, PRKAG1, TALDO1, RPS4X, PDCD6IP, THBS2, MYOF, FBLN5, COPB1, ATP1A1, AK1, TNC, SOD2, RPL15, PSAT1, DAD1, LMNB2, KHDRBS1, PRMT1, LASP1, CLTC, GLS, RRBP1, COL12A1, TUBB, EIF3A, ATP5F1B, STIP1, SLC25A3, LAMC1, GNB1, VPS35, ALDH18A1, RPS6, AP2A1, TGFBI, PSMA7, LEMD2, RUVBL2, GFPT1, LOXL2, PGLS, GNAI2, ASS1, ACTG1, RPSA, SPTBN1, HNRNPA3, COL8A2, GREM1, RPL34, COL5A2, HSPD1, HADHB, COTL1, PTBP1, RPS25, VAMP3, H1-5, TARS1, MMP14, GALK1, RPL27, CAPNS1, FTH1, RPL32, ACTC1, DARS1, SEC31A, RPL11, OXSR1, SAR1A, ANGPTL7, SNX9, RPS10-NUDT3, NAP1L1, MME, RPL23A, CFL1, YARS1, PDIA6, PRDX6, HM13, COL5A1, ANXA6, MYO1D, EIF4A1, RPL4, MYH11, COL3A1, MYL6, COL1A2, PFN1, PPP1CA, CDC37, RPL12, PRELP, MYL12A, DPYSL3, PRKAR1A, SNX2, RPL13, SFXN3, FASN, EIF2S2, VCL, ANPEP, STAT1, CRYAB, TPI1, UGDH, DPT, SRSF3, EHD3, RPS7, PLIN3, CCT3, UPF1, COL6A2, LGALS1, PSMC1, MDH2, DPYSL2, SEC24D, VARS1, PTGS1, MYL9, TCP1, FTL, SEPTIN7, EPHX1, RRAS, SRPRB, PSMA6, LUM, CTHRC1, PRDX1, PDLIM7, CLIC1, DZIP1L, PSMC2, ARCN1, CAPN1, PSMD4, ATP5F1A, P4HA1, COPG1, HSPA5, PFKP, PFKL, GAA, H1-2, ALDH1B1, HACD3, ANXA4, MXRA5, COL4A1, NEK7, TUBA1A, CTSD, LTBP1, SLC25A4, RPS9, COL15A1, USO1, PRKRA, MYH9, RPS26, S100A4, H2BC11, SRM, PSMA3, GPC6, LRRC59, SLC12A4, IKBIP, ATL3, CAV1, EIF3I, SCN2A, RUVBL1, MYH10, HNRNPC, MYADM, ARHGAP1, GSTO1, GNAI3, COMP, SYNCRIP, RPS14, FLNC, HMGB1, RPS16, RAB10, UBE2L3, FDPS, GSTP1, PSMD6, RPL30, CDC42, CDC42BPA, PPP3CA, IMPDH2, RPL17, GPS1, HNRNPK, EIF3F, SRP72, LIMA1, HEXA, RPS12, ZYX, TNPO1, WARS1, SRPX, MGST1, PCBP2, COL8A1, SEC61A1, EIF5A, PSMD11, TPM1, SLC1A5, ACTR3, COL7A1, P4HB, TRAM1, DCTN1, PURA, TRIM25, SCARB2, ATIC, CANX, NNMT, H4C8, RTCB, ESYT1, PRKACA, HSPG2, GPX1, TPM3, THBS4, GLG1, USP14, OLFML3, NAGK, HSP90AA1, ARHGDIA, PRKAA1, CD44, PGRMC2, CAMK2A, YWHAQ, PML, SLC25A6, SRPX2, ARF1, G6PD, RPS5, LPP, BAX, EIF4G1

Column: 2184723.f11.xlsx-Top3_Seeded_vs_Unseeded-Gene_Symbol; 2184723.f12.xlsx-Top3_Seeded_vs_Unseeded-Gene_Symbol
Genes (670): RPS25, PRDX4, RPL17, FBN1, TUBA1A, VIM, ACTR3B, TNXB, MMP14, PLOD1, SEPTIN11, CLIC1, PHB2, ATP1A3, CAPN1, HNRNPC, MAPK3, IPO7, RNPEP, MYH11, LRP1, SEPTIN9, COL6A2, EEF1A1, HADHB, SRSF3, MYADM, GREM1, PSME2, MYL6, DPYSL2, SRPX, H1-5, STIP1, HNRNPR, ARPC1B, AP2A1, GNB4, RPS27L, PRKAG1, CILP2, PYGL, RACK1, THBS4, ADH5, RPL15, COL12A1, VDAC2, MYL9, TARS1, LIMA1, CCT6A, ATIC, RAN, KIAA1671, SYNCRIP, RPS6, PGD, PGLS, ACTN4, VARS1, LASP1, BGN, RPS5, RPS17, ARHGAP1, COL6A1, S100A11, EIF3D, PAPSS2, RUVBL1, CCT7, COPB2, SERPINF1, RPL30, MRC2, DPT, OLFML3, CTSD, HEXA, ESYT1, RAB1B, SBSN, RPL11, PGK1, RPL22, PRELP, MYH14, PCYOX1, NOP58, RPS16, COMT, COL4A2, TXNDC5, PKM, EEF1G, RPS3A, CEMIP, ALDOA, XRCC5, LAMC1, YWHAZ, TLN1, HNRNPH1, NANS, JUP, PRKAA1, HMGB1, PABPC1, PTGIS, LMNA, RPS12, ABI3BP, PLOD3, MYOC, RPS7, CNN3, LTBP1, GAPDH, GNG12, ACTN1, MYH9, H3-3B, ALDH1B1, CBR1, RPS2, RPL38, ITIH4, ARG1, DBN1, PTK7, DPYSL3, TMED10, IDH1, RAB21, RRAS, PFKP, PA2G4, PPP1CB, TGFBI, RUVBL2, RARRES2, EPB41L2, ARPC4, ARCN1, PRSS23, PSMA1, PCOLCE, CFL1, NEK7, NPM1, ANXA5, PRDX1, SPARC, CCT5, PTGES3, PSMD11, AP3D1, ACTR2, ATP5F1B, TIMP3, SCRN1, DSG1, FN1, ITGB1, NME2, DCD, COTL1, CD59, ETF1, VDAC1, EIF4A1, IPO5, NAPA, PRDX5, PARK7, EHD3, MAP1B, PDIA4, EIF5, ARF4, PDHA1, HNRNPA0, TAGLN, RPL23A, CTNNA1, MYO1C, MAPK1, GPS1, RPL10A, TALDO1, HEXB, PFKL, EPRS1, RELL1, GAA, RAB5C, CPNE3, S100A4, KRT75, GNAI2, FSCN1, AK1, COL11A1, COL5A1, TUBB8, COPB1, DSC1, MMP3, PGM1, ATL3, COL10A1, CAPNS1, EIF3B, F10, RAB11A, MFAP2, LMNB2, UBA6, ANXA2, PCBP1, RPS23, TNC, FAP, H1-2, FLNC, UBE2L3, PLP2, TAGLN2, PDIA5, TMED7-TICAM2, SOD2, SLC25A3, NUCLEOLIN, TUBB2B, SSR4, CMPK1, ARPC5, PSMD6, EEF1D, RPS10-NUDT3, SLC1A5, CKM, CLTC, ENPP1, NOP56, SLC25A6, LEMD2, UCHL1, RPL8, MMP2, FBL, P3H1, PSMC4, MFGE8, FKBP11, HSP90AA1, FGG, PPA1, MTHFD1, PRKRA, KRT33A, HBB, HNRNPK, APMAP, HNRNPD, COL1A1, ACTC1, PSMC1, ASPN, PRKACA, KRT35, PPP1CA, PRDX6, CNN1, DYNC1H1, DDOST, EIF4A2, FMOD, CCT3, RTRAF, HSPD1, CORO1B, FERMT2, DARS1, CDC42, MYO1B, SLC25A5, SLC16A3, POSTN, MACROH2A1, TNPO1, RELA, RAB10, RAC1, ARPC2, SERPINH1, FLNA, P3H3, AP2S1, PGRMC2, ZYX, PTTG1IP, PDXK, RPS19, TRIM25, NARS1, TMED2, SPTBN1, VPS35, SNX2, GSTO1, FASN, NNMT, H2AZ2, SLC25A4, EIF2S1, DSP, WDR1, NAP1L1, WARS1, PSMD2, AHNAK, NIBAN2, MYH10, COL8A2, CAV2, ACTN2, PLEC, S100A6, MVP, EEF1B2, ARF1, FTH1, PRKAR1A, RPS8, PSMD12, TNS1, GCN1, TPM1, RPL26, PRMT1, UPF1, COL14A1, PRKDC, PSMD8, CTNNB1, GPC6, PDCD6IP, SBDS, PSMB5, SFXN3, FNDC1, CTHRC1, NT5E, PSMD14, G6PD, RAB14, DZIP1L, LDHB, CDC37, ASS1, PPP3CA, NAMPT, CDC42BPA, PSMD4, RPL12, SEC31A, GLG1, RARS1, MGST1, EIF2S2, KHDRBS1, EMILIN1, SYPL1, PHB1, MYO1D, PTBP1, RAB2A, ENO2, RPL32, SEC23A, NPEPPS, CILP, P4HB, RNH1, TPI1, FGA, PSMB2, CCT2, PGM3, PSMC6, ANGPTL7, H1-0, RPL9, DDX39B, HNRNPA3, TCP1, GNAI3, ACLY, IPO9, RTN4, MDH1, COPE, TCIRG1, RPSA, PALLD, PML, AP2A2, PSMB6, HACD3, OGN, PSMA3, TOM1, COPG1, COL7A1, RPS13, ST13, RPL18, AHCY, GFPT1, TUBB6, PSMB3, PLOD2, ALB, EEF2, MDH2, CPNE1, USP14, RPS3, ERO1A, VAMP3, CAV1, COPA, TPT1, RPS26, SLC12A4, ITGAV, VPS26A, UBA1, PARVA, ILF2, PGAM1, CNDP2, RPL4, CANX, GPC4, COL5A2, GALK1, RPS4X, LMCD1, ADAMTSL1, YARS1, COL2A1, SRM, CRYAB, THBS2, RTCB, HNRNPA1, ASPH, ALDH18A1, EIF3F, ATP5F1A, RPL10, CAPN2, ATP2B1, H2BC11, PFN2, EIF3L, EIF3A, PSMD1, RPS9, SEC61A1, COL4A1, GNB2, IKBIP, DDX17, RPL34, U2AF2, HSP90AB1, ACADVL, TSN, BAX, HSPA5, ANXA6, GLS, PDLIM4, CHAD, ESD, OTUB1, MAP1A, IGFBP3, TGFB1I1, DSTN, MAT2A, SURF4, IMPDH2, SUMO2, CD81, APOM, ACTR3, LUM, FBLN2, NAGK, GPC1, EIF3M, RPL5, ARPC1A, EIF3C, PSAT1, RPS15A, DPP4, GSN, VCL, AARS1, SRP72, TF, SNX18, PDLIM7, RAB7A, TPM3, TUBB, KRT85, ATP6V1A, MME, HNRNPM, MSN, MXRA5, LGALS1, RER1, HSPA8, RPL7A, PSMA7, FERMT3, EHD4, MYLK, COL8A1, PLIN3, DYNLL1, SCN2A, SEC22B, HSPG2, DAD1, PDLIM5, FLNB, TUFM, GSTP1, ACTG1, RRBP1, FBLN5, TTLL12, LRRC59, VAT1, YWHAB, CSRP2, SLC25A11, USO1, COL1A2, AEBP1, TSLIG3A, STAT1, EPB41L3, MYL12A, ATP1A1, ERP44, ANXA1, CAMK2A, RPL6, MAP2K1, HDLBP, NID2, ARF6, EIF4G1, COL15A1, RPL27, RPL24, HNRNPA2B1, P4HA1, ARHGDIA, DCTN1, EPHX1, EIF5A, MLEC, EIF3I, APRT, SNRPD2, RPL18A, PTGS1, COPS4, GPX8, RPS11, CYB5R3, GPX1, DOP1B, PSME1, YBX1, CLIC4, LOXL2, DNAJB4, H4C8, ANPEP, CD44, LDHA, YWHAQ, PDIA6, CTSB, HSPB1, PSMC2, PAICS, ATP2A2, GSTM3, PSMC3, PFN1, PHGDH, KPNB1, CS, RPS14, RPL7, GNAS, DCN, PURA, RPS18, THBS1, TRA2B, S100A8, P4HA2, GDI2, DHX9, IQGAP1, KDELR1, RPL36, TRAM1, RPL28, LPP, FHL2, ANXA4, HM13, SAR1A, FTL, SNX9, CNN2, COMP, EDIL3, SEPTIN7, PPP2R1A, FDPS, MYOF, TUBB4B, GNB1, UGDH, NDRG1, PPIB, MIF, RPL13, ILK, COL6A3, COL3A1, SEC24D, SRPX2, ARPC3, HTRA1, PCBP2, TWF2, SRPRB, SOD3, C1QTNF5, OXSR1, SCARB2, ENO1, PSMA6

Column: 2184723.f15.xlsx-Human_Only_Proteins-Gene_Symbol
Genes (375): HNRNPA3, WARS1, COL5A2, RRBP1, TNS1, TUBB4B, PGLS, CD81, PRKDC, HLA-A, RPL6, PDIA5, ARF4, MGST1, DHX9, CAV2, COPB1, MYOF, NDRG1, ARHGDIA, PLEC, THBS2, MTDH, SRPX2, KPNB1, KRT13, TNC, ENO1, FSCN1, MYLK, GSTO1, LDHB, ERP44, HEXA, ARHGAP1, SSR4, KIAA1671, SOD2, SERPINH1, GPC1, ESD, CNN3, FLNA, GNG12, VAT1, SCARB2, GPS1, CCT6A, ITGB1, VDAC1, PSMB5, CPNE1, FHL2, GAPDH, GPX1, DBN1, LIMA1, COTL1, PCOLCE, APMAP, SRPRB, PRCP, IPO5, PDXK, ANXA5, ANPEP, CD59, TLN1, CBR1, IL3, GPC6, RNH1, HLA-B, UCHL1, G6PD, HSPA5, RARRES2, S100A8, TNF, GPX8, ENPP1, PDLIM5, NAGK, POSTN, RPLP1, DPT, PYGL, OLFML3, UBA1, SYPL1, PTGS1, TRIM25, RUVBL2, ARPC1B, HACD3, PRDX6, HADHB, MMP2, COL8A1, TRAM1, PDIA6, RPL4, TCIRG1, COL10A1, TLL1, CCT7, PGM1, HSPB1, PTK7, TMED7-TICAM2, TXNDC5, HNRNPA0, MDH1, PML, LTB, PRDX5, MTHFD1, P4HA1, ACTN4, TAGLN2, ANXA6, KRT1, COL7A1, MYH10, RNPEP, GALK1, FTH1, LRP1, CORO1B, S100A6, EEF1D, LEMD2, PHB2, HDLBP, FDPS, TPI1, LEP, COL6A2, PSAT1, ENO2, MIF, MDH2, NID2, COL14A1, COMT, H1-5, LMNB2, DSC1, RRAS, CAPN2, ANXA1, FLNB, COL15A1, SRPX, VPS35, MSN, IDH1, THBS1, AEBP1, HSPG2, CPNE3, RPS2, COPG1, YBX1, ATIC, NT5E, PAICS, OXSR1, TAGLN, YARS1, COL4A1, TCP1, SYNCRIP, PHGDH, FBN1, DYNC1H1, CNDP2, SRM, ACLY, ERO1A, CANX, PTGIS, LRRC59, TALDO1, PALLD, PLIN3, RAB5C, ACADVL, GSTM3, ATP6V1A, FBLN2, KRT9, FTL, GPC4, GAA, PSMD12, RPL7, APRT, DPYSL2, MMP14, GNAI3, SNX9, LUM, ANXA2, TPM1, COL1A1, GSN, ALDOA, MAP1A, IMPDH2, COL1A2, RPS6, STAT1, DPP4, CLIC1, ZYX, LGALS1, PLOD2, P4HA2, ACTR3, HNRNPK, TUFM, FLNC, MVP, LMNA, FASN, CDC37, EPHX1, SPARC, PCYOX1, PTTG1IP, NPM1, PSME2, HSP90AB1, RELL1, DCN, AHCY, ASS1, GSTP1, RELA, TUBB6, PAPSS2, IGFBP3, MYO1C, FKBP11, TMED10, RARS1, PDLIM7, MYH9, FERMT2, CYB5R3, PSMA7, LMCD1, EIF3I, F2, UGDH, NUCLEOLIN, MFGE8, RPL10, SCRN1, MFAP2, LOXL2, RPS8, EPRS1, SLC16A3, AHNAK, NPEPPS, SEC23A, TGFB1, FAP, LPP, MYO1D, ITGAV, CCT3, ALDH18A1, EHD4, COPE, USO1, EEF1B2, GNB1, ADH5, FBLN5, GFPT1, PDCD6IP, HEXB, DOP1B, VCL, IKBIP, GDI2, SLC25A4, CSRP2, NARS1, WDR1, COL8A2, SRP72, LDHA, SPTBN1, PURA, AP2A2, ACTN1, PKM, PFKL, CTSD, DPYSL3, PRDX1, PGM3, MME, DARS1, PFN2, COL12A1, DDOST, CLIC4, MXRA5, CNN1, P4HB, PDIA4, EMILIN1, PGK1, NNMT, FN1, RPL13, COL3A1, CAPNS1, PFKP, ASPH, CD44, MAP1B, S100A11, AP3D1, PPIB, MRC2, AARS1, SFXN3, RER1, MYADM, ATP2A2, COL5A1, PRDX4, SLC25A3, MMP3, HSPA8, COPA, CCT5, RPL36, CDC42BPA, CAPN1, COL11A1, ATL3, XRCC5, COL6A1, TGFBI, TARS1, CNN2, RTN4, SLC1A5, NAMPT, EIF3M, ATP5F1A, COL6A3, TUBB8, MYH11, ALMS1, PLOD1, VARS1, CTSB, IQGAP1, SEC31A, DCD, COMP, CCT2, HTRA1, ALDH1B1, EEF1G, PDLIM4, PGRMC2
